Paper: PMC5564778
Source: Rummagene, which extracts columns of genes from supplementary tables. Genes are given as human symbols even where the study used another organism, and not in the table's order.

Column: oncotarget-08-49409-s002.xlsx-LCMS_proteins_list-Gene_symbol
Caption: differentially expressed (twofold higher or twofold lower) in cells in which OIP5-AS1 was silenced (**Supplementary Table 1**)
Genes (765): NUP54 VBP1 SRSF9 BOLA1 POLR3C PHKG2 TBCE CD70 DPM1 DCXR MPZL1 VAPB ABCA3 SVIP OPA3 ELMO2 BAK1 ROR2 IFIT1 MYO9B PDP1 NUDT5 ETFB CWC27 COG7 RWDD1 SAR1B WDR43 WLS ORC2 IDH3G PSME2 STAT2 PDCD4 IGBP1 RAB30 MANF ZFHX3 CRKL CPSF2 XRN1 SUMO1 MTX2 SLFN5 CCNT1 RRP15 CNOT9 STUB1 NRM STRN4 GATC SDR16C5 ARL1 CLK3 UBE3C SLC30A1 MED16 OASL UQCRH DENR SAMD9 POLR3F RHEB GDPD3 BST2 SLC30A7 MMAB TXNRD2 VN1R5 HMOX1 ESF1 AP2A2 CWC15 RNF5 CBX5 DHRS1 ETHE1 TFB1M ENY2 EMC7 EXOC8 OARD1 TOM1 COG4 RBBP5 AVL9 PYGB CTSA GCFC2 MALT1 ANAPC10 MTCL1 SELENOH DECR2 HCCS CETN2 ID3 VPS18 HEXB RIOX1 GSTO1 UBE2M ELOB AAMP RAP1GDS1 UTP11 GABPA STK3 POLR2G TLK2 DAB2 MBNL1 TMX3 CPNE8 HLTF PURA RAB3A MT-ATP8 PAGE1 CDC40 ARAP1 THRB COX14 EPS15 CD59 MTHFS PIN1 STX8 PGM2 CDC42EP4 PPP4C NCOA3 UBE2K DDB2 IGSF3 SELENOT PXDN AIMP2 DPY30 CHD8 UBR1 KDM2A PYGL MT-CO1 UBE2S WDR62 MGP ZC3HC1 PRRC1 GSTT1 SBSN HOOK3 WDR55 CIAO1 CHID1 RAB5A ERP29 NAA35 MPHOSPH9 ISCA1 DVL3 NCDN ESRP2 BCAR3 ITPK1 CMBL PSMG1 PNO1 SLC44A1 MOCOS RIN1 HUS1 GSK3B TMX1 FOCAD CHD1L TPD52L1 CD55 NTMT1 MTUS1 RSBN1 ECSIT TTF1 HMGB1 RFC2 PISD AGO1 NPAT ISOC1 POMP NUBP2 HAGH FAM3C WDR48 SGPL1 TESC NEDD4 BRD8 RAI14 TAMM41 AAR2 STX7 CAP2 PTGES SELENOO HK2 CGAS PHF14 PYM1 ITPRID2 PALM2AKAP2 CNPY3 APTX UBE4B POLR3B DDX27 PIN4 SCYL1 OSBP2 SLC25A15 CUTC PLCG1 JPT1 MAP1S CDV3 GPD1L PARVB DSG1 APOC3 EIF3J SPAST FOLR1 AP1B1 GGPS1 MED15 MFAP1 RAB23 DECR1 CASP8 PUM1 SBDS PTGES2 FKBP2 PDE12 PCM1 RAB9A PACS1 RAB21 DCUN1D1 RAB3D RHOB KDM3A ACAD9 SPCS2 MTPAP RRAS2 HBS1L UBTF SPAG7 DDX41 MLF2 VPS51 RBM47 TNPO3 YAF2 MTX1 NUDT4 AURKB HKDC1 GSTK1 RPIA ERCC4 SSU72 STOM PFDN1 NLRC3 GSTZ1 INTS7 NCS1 SYAP1 TTC3 HMGN4 EXOC4 CILP2 WIZ ACADS VAPA MRTO4 DTX3L PDIA5 ZMYM4 IGSF8 LRWD1 CRIP1 KANK2 PPIL2 DUS2 PPWD1 THYN1 VAC14 MIB1 CPSF3 TOMM7 CD151 TEX10 MCU TIGAR TTC17 RABL3 DEGS1 DDA1 NCBP2 DSCAM OMA1 SRP68 MED22 APOBEC3H NPR1 TRIP6 NCOR2 DOCK6 ATP6V0C GNL1 RDH13 LACTB SNRPA HK1 DCTN3 UBE2T YKT6 MTAP MRPL58 SFXN3 PMM2 PIGG NXN NOC2L PGAM5 NR3C1 HIP1R UQCC1 TAPBP RAB31 GPNMB OGA SRXN1 CUL2 SIL1 TRMT5 GATD3 NAGK RING1 AP2A1 SMAD2 SLC25A10 COG1 PTPRS CHPT1 SAMD1 FMR1 ELOA UBQLN2 SENP3 SDE2 TTC36 COQ9 COX16 POLR2D TAOK1 CD9 PAWR PQBP1 STAU2 POLR1G RTF1 LAMA1 ANO2 RAB8B NPTN MTCL2 RALB FRG1 PSME3 C5orf15 GSTM3 RBM17 MECP2 RDH11 HMGN1 CCNH RAI1 BCAS2 PSMD8 QSOX2 FXN BMP2K VRK2 TSFM KRR1 MAST1 SAT2 GAK RAB4A GRIK4 P3H2 PDRG1 WDR4 HMGB2 MAGT1 RTN3 CD2AP HELLS COPS7B TMED9 STX18 COPE EXOC7 THOC1 ANO10 PLP2 SLC25A32 EGR4 STIM1 GPRC5A RBMX2 PEX14 WFS1 PMS1 QSER1 LEMD2 CTDP1 STX5 HACL2 ALG3 EFHD2 SAAL1 VPS11 COPG1 BCL10 GID8 STMN1 MBD3 BRAT1 UBL7 CWC22 RIT1 PCNA PTCD1 PMS2 HMGB3 SDHB TMF1 BRAP MCAT RAB34 WDR26 SPAG1 TOMM6 TXLNA VAMP7 TBX18 TENT4B KIFBP NIPAL1 ADARB1 GNPNAT1 ACSF2 TRUB2 ECE1 LARP4 SPAG5 ERI1 PPIP5K2 LAS1L GRWD1 CHTOP PFDN5 MOB1B SEC13 QPCTL APOB RAB8A SCO2 ADA MPRIP EMG1 PLD1 RAB5B ACSF3 UBE2B MXRA7 DDX11 PDE6D EPHA2 SRP19 RECQL4 CAPZB NAA10 GALE TMBIM1 EVPL DHX8 IL18 ANXA8 ELF1 DERL1 RYR1 GSTM2 ATP6V1D DCUN1D4 EMSY ATAD5 TMED4 UBE4A KDSR NMI IDI1 THOC7 NUP50 AIDA ARRB1 GINS4 KIF1B PKP2 RAB19 ASF1A NUDT9 SCML2 HPS6 PPCS DDR2 RPS19BP1 NOSIP DDX31 GGH DERL2 ISG15 P3H1 FAHD1 PTPRR SNX18 PPP4R1 RFX5 TAF6 CROCC IMPA1 BLM TAOK3 RPA2 DBF4 TTI1 WDR82 CRK RHOT2 IRS2 LMAN1 MFF FKBP3 COQ7 CASP7 KNTC1 CD58 TSSK3 CORO7 VPS25 MCM6 CLN6 NOM1 PALLD CALU WDR73 UBL5 BPNT1 LEO1 TOR1B GDE1 AMACR ELP2 COX15 TBL1Y HYI U2AF1 VAV2 RDH14 KCNH5 OSTF1 OGT MLH1 ACOT7 RIPK1 RAB12 ARPIN H1-10 IFIT2 PTK2 VDAC2 MEMO1 BDH2 LSG1 DMKN NFX1 OSBP IRGQ LTA SLC30A5 ICAM1 CSNK2B PTH HEXA TIMM8B CCDC59 CKS1B FKBP5 ATP6AP2 DNHD1 ARMC1 TXNL1 LYAR DOHH AMOT ACAD8 NUP37 ARPC2 GUF1 AIFM2 RRAGC GAR1 NEK2 UTP15 GNE CUL4A PDE7A DFFA PPIL3 TERF2 CDC42BPB SCO1 DHRS4 ACTL8 GMFB RAB10 UPP1 HERC2 CAV1 SPIN1 ARNT RBM10 THEM4 EZH2 LSM2 TRIP4 MED23 TOE1 DHRS7 PEX1 LRCH3 SIPA1 ATG7 VPS28 RPP25 CPSF4 PCIF1 GNA14 DSC1 TP53RK NFS1 RHOF POP4 CETN3 POLR2J PLOD2 PDE3A QDPR COPS5 LAMA5 TIMM9 SRPK2 TMX2 NUDT16L1 WDR44 GALM DCD SFXN4 NNMT GMPPB PEX16 GRB2 EP400 VDAC3 UHRF1 MCUR1 NUP62 STX10 BCL9L CASP3 HMOX2 GCDH JUNB RNF20 AP3M1 TPD52 MBD2 APC C1D BIN1 NEK7 PSMG2 TCF25 SRA1 NOP16 PIGO SMNDC1 EI24 RIC8A STX6 DDX59 HACL1 PLCD3 SYNPO RAB24 FHL2 GLE1 SMG8 LTV1 RUFY1 CSRP1 DCTN2 ABCD2 TACO1 CNOT3 ALG9 UTP25 LSM1 CLIC4 ARCN1 AKAP1 RAB6A SRBD1 ECH1 WAC TWF1 THEM6 PCNP RIOK2 ESYT2 GGA1 EMD AGPS PLCL2 H1-0 SPRY4 TTC38 ECEL1 ORC3 ATP6V1F SUN1 DERA SUZ12 TRUB1 DPH5 MCCC1 GINS3 AIP OTUB1 RIOK1

Column: oncotarget-08-49409-s002.xlsx-LCMS_proteins_list-Gene_Name
Caption: differentially expressed (twofold higher or twofold lower) in cells in which OIP5-AS1 was silenced (**Supplementary Table 1**)
Genes (1278): OGA RPA3 NCOA3 TMEM263 NCS1 C5orf15 RBM17 PNP PLD1 ASF1A PHACTR4 DOHH VDAC2 SLC25A22 INTS4 PPIL2 RAVER2 GEMIN7 SCAF1 LYPLA2 FXN ABHD10 STXBP3 USP48 QNG1 EMD DIMT1 ARPC2 HEXIM1 PNPLA4 EPS15 CSNK1D UBE2M POLA2 HIVEP2 POLR3C TIGAR SLC25A19 PRRC1 RABGGTB RAB11A LAMA1 RUFY1 UBE2T NAXE EIF2B2 CHCHD1 SYNPO FMR1 SPAG7 ITGA5 DENR RAB9A FLYWCH2 CCDC59 ATP6V1B2 MRPL9 RIOK1 GINS4 TAMM41 GCDH GALNT6 STOM PDE12 YWHAZ TRMT2B TMBIM6 IMPA1 ZSWIM5 PPP2R5E VAMP7 IDI1 GLE1 PIGO THOC1 GMPPB EIF4E2 ORC2 THOC7 MTX2 PLBD2 PLP2 TOMM7 ACTL8 PNPLA6 NNT RTF1 RABL3 PUM1 DCXR PLOD2 NPTN EXOC7 H1-10 ESYT2 UBLCP1 FAHD1 GYG1 TFIP11 LEO1 GSTM3 ATP2C1 MFAP1 DAB2IP PALLD DFFA DOCK6 EMG1 PDE6D PTRH1 PDCD10 BAIAP2 AAMP GSN PLCXD2 SRP68 LSG1 HBS1L TMED4 SIRT5 LRCH3 UGP2 TMX1 STAT5B NKX6-1 ATP6V1D USP15 MT-ND1 SPCS2 TXNL4A TP53RK POLR2G KIF13B HUS1 EXOC8 RRP15 ATL2 CDC40 SRA1 TMEM38B NAE1 IGSF8 BUD23 DLGAP5 CCDC134 AKR1A1 NDUFV2 MRTO4 DIS3L2 VPS28 NPEPPS TAOK3 MPZL1 ATP6V1F FAM227A RAI1 EXOSC7 OPA3 ATP6V1G1 MED15 SLC25A32 HSD17B11 AGPAT2 DVL3 AP2A1 CUTC CAV1 ITGB5 CYSTM1 CACYBP GINS2 WDR26 UHRF1 TBCE CEP131 PRKAG1 FN3KRP OCIAD1 TTI1 CLIC4 ATP6V0C SEC13 MTHFD2 PYGB NDUFB8 SLAIN2 PEX11B MRPL44 NMI PMS1 TERF2 GMFB UPP1 ZDHHC5 GTF2F2 WIZ NLRC3 POLR2D VRK2 SMNDC1 PSMA6 PRIM1 ARHGDIB PPCS LMAN1 NAA35 BCL9L BAK1 CTNNB1 RHEB SLC25A24 RHBDD2 DBT HK1 PAFAH1B3 NUDT9 STARD7 FDXR PCIF1 TLCD4 NEK2 TRIP6 UTP11 RPL36AL ESRP2 RING1 GK3 MRPL34 DDX11 CIAO1 MEMO1 EZH2 NUDT4 VPS25 TP53I3 APC AAR2 POLR2J PPP2CB GLB1 FRG1 HMOX2 MRPL28 ESF1 OASL CGAS MED16 HMOX1 WDR82 VAC14 COMMD3 INTS2 CD59 HSPG2 FNDC3A GSTM2 VPS18 RAB30 TMEM59 FKBP2 STMN1 KDSR TOMM6 COPS7B STX6 HP1BP3 NTHL1 DEGS1 GDE1 FKBP5 NCOR2 DNASE2 RIPK1 SAP30BP ACTR10 PTPRS FKBP3 PPA2 ESD MTHFS MYCBP2 C1orf52 TXLNA HPCAL1 KCNH5 MOCOS CCNH RAB5B AMOT ZNF281 SRXN1 APOB PISD COG1 GGPS1 DECR2 PYM1 SPTBN5 RAB34 ARMC1 DHX8 CETN3 NAPA TBC1D13 SVIP LYAR SELENOO MCU QSOX2 GPT2 MIA2 CCDC86 TESC ATP6AP2 EXOSC5 STX7 CLTA RECQL4 CHMP2B GINS3 BMP2K ERP29 GGA1 P3H1 IGSF3 ATP6V1C1 EXOSC6 S100A13 DIABLO SAAL1 TEX10 KIF20A MRPS6 RAB10 ATAD5 LTV1 ANP32E YWHAQ PIK3C2A PRSS21 RMDN1 ATP6V1E1 PI4K2A MPLKIP ORC3 COPG1 RWDD1 SH3PXD2A SIPA1 DDR2 MRRF DHTKD1 ISCA1 PALM2AKAP2 TSEN54 MRPL24 RIOK2 CD55 PHF14 SMAD2 IGBP1 SAMD9 ISG15 CTSC CLK3 RPS19BP1 MAP1LC3B APOC3 VEZT MPG MTERF3 SLC25A17 PYCR1 GTF3C3 ARNT SERPINB8 NOM1 NR3C1 PGM2 BDH2 RAB3D HK2 CHMP4B KANK2 PPWD1 KDM3A PLCD3 PLCL2 ARHGEF11 HYI GCFC2 FERMT2 MOSPD1 SLC4A1AP OSBP SH3GL1 LACTB NAGK STEEP1 HACL1 DPY30 TMX3 WASHC5 UBE2K VAPB NDUFA10 CLN6 STRIP2 GSR CARD19 TSEN15 EXOSC4 FHL2 MRPL19 TMEM63A HIP1R PLEKHJ1 BCAS2 TM7SF3 NUDT16L1 TBL1Y ECSIT CHTOP LGALSL SELENOT COPE ENDOD1 TPI1 COMMD2 TMF1 NCAPG2 SAT2 MRPL15 APP RBFOX2 SUCLG1 RDH14 CD58 SPTLC1 SLC5A6 EMSY RAB5A GSTT2 MAPK8 PDCD4 NNMT TMEM65 SHTN1 GALE THAP11 RHOB CWC22 MRPL17 USP33 SCYL1 FSAF1 SOWAHC POLG ATP13A3 STRN4 NDUFB7 VPS11 ECH1 STX5 NFS1 CALU CD9 DNAJC9 RALB MTAP PFDN1 C17orf75 RFC2 CYC1 WDR73 KIFBP CDK5RAP1 UBL7 P3H2 QTRT2 QSER1 CNPY3 ECHS1 PDAP1 STIM1 TOE1 CRABP2 SSU72 COPS5 AIDA RPRD1A NOP16 SNAP23 FAHD2A HMGB3 SULT1A3 CHPT1 RDH13 HEATR3 RAB23 SUN1 U2AF1 RAB24 GRB2 RAB19 SNRPA1 STX18 AIFM2 VPS26B CDV3 SAMD1 CD70 MALSU1 CTDP1 PQBP1 GNE PRKCI SPAG5 TPD52 VBP1 THEM4 GNPNAT1 PCM1 PXDN TXNL1 C1orf122 PDXP RBMX2 SBDS COG7 ACAD9 SLC25A1 KRR1 SMARCAD1 NCBP2 LSM14A AIP CARS2 TMEM160 NDUFA7 TM9SF1 GUK1 ZNF384 SPRYD4 IRS2 MTPAP CKS1B PSME2 STUB1 PURA PPFIA3 DCD AVL9 TMEM186 YY1 DERA NPAT SNRPA DNAJC16 HOMER3 RAI14 ACTL7A HPS6 ISOC1 VPS51 RAB3GAP1 DCUN1D1 NEK7 INTS3 LTA KIF21B VAPA CYBC1 SDR16C5 MBD3 PAPOLG NDUFA1 MTX1 RAB21 PCBD2 LRRC8E CORO7 RPUSD3 WLS CYRIB OTUD7A NDUFB5 HEXB HOOK3 SAP130 JPT1 DNAJB6 HMGN4 ECHDC1 DERL2 DHRS7 CPSF3 S100A8 PAWR TBC1D9B PPP4C GNA14 PSME3 MED23 WDR62 DDX27 CARHSP1 CNOT10 NCDN PPIP5K2 GPD1L DNHD1 CASP3 EI24 BABAM1 EPS8L2 HTATIP2 YWHAE ACAD8 PPP6C HSPA12A TOM1 DRAP1 CHCHD3 CHTF18 TEX264 SPIN1 HACL2 GALM MRPL3 UBE3C QDPR GRIPAP1 RIN1 FUNDC2 MRPL48 QPCTL MXRA7 NPR1 DSG1 DDX59 WDR55 NHERF2 POFUT1 CTSD RDH11 MRPS34 ATP6V0D1 NEDD4 ECEL1 SELENOH TMX2 RTN3 DNAJC8 PTCD1 MAP1S MRPS11 SNAP29 CDC42BPB ELOVL5 ELP2 HECTD1 TSSK3 ABCB1 FLG2 ARL1 SACK1C SCML2 WDR44 ARPC1B PMM2 MAN1A2 TWF1 SDAD1 LRRC57 DPM1 CPNE8 CAPZB GLRX SLC25A10 ZMYM4 GOLPH3L COX6A1 GID8 TRIR DTX3L VN1R5 ACSF2 ACSF3 RAB12 CTSZ NIPSNAP1 GPRC5A DCTN3 MPRIP BCL2L13 MFF TNPO3 SENP3 DBI PPP4R3A DDA1 SFXN3 NDUFS6 NTMT1 DSC1 IBA57 SDHAF2 MT-CO1 MAPK9 GFUS SNRPG BLTP2 MRPL51 MRPS18B DHCR24 ALG3 GATD3 JUNB DST CD151 GSTO1 DCTN2 POMP GLT8D1 ERCC4 HLTF IFIT2 SLC44A1 RAB8A GRWD1 ITPRID2 PSME3IP1 EVPL OXNAD1 WASHC4 SETDB1 ANAPC2 TOR1B ADARB1 MRPL39 YKT6 MRPS15 PLA2G4A PAGE1 CPSF4 MAD2L1 MTUS1 DSTN RPS12 RTRAF METTL13 FOXRED1 AGO1 RBM10 TST PGRMC1 MRPS12 RAB8B CWC15 OSBP2 HEXA RHOT2 RNF181 TFB1M STK3 LEMD2 IRGQ MCUR1 BIN1 MAPK14 CYP51A1 RAB31 ARPIN DDX41 THYN1 GABPA VPS13A RPIA NOC2L ARHGAP18 PPP2R5A ITPK1 TMEM87A DHRS1 MRPS33 ICAM1 CGN ERGIC2 SFN PLCG1 RBBP5 SRPK2 MRPL27 SFXN4 LYPLAL1 COQ9 RNF5 RRAS2 PIGG DPH5 SMPD4 TIMM29 PEX16 KIAA2013 MALT1 SLC25A11 PARVB KNTC1 ITGA2 CPSF2 PRMT7 WDR43 TXNRD2 TTC38 DUSP12 DBF4 PMS2 UBL5 PTGES SMG8 CC2D2A ETFB SUZ12 SRSF9 TNFAIP8 TMED9 NOSIP KIAA1671 GGH CD2AP TMEM97 CHAMP1 CXADR LARP4 DHRS7B GRPEL1 PEDS1 HERC2 RPS6KA4 MED22 NFX1 NUBP2 ADA ALG9 CFAP298 WAC HMGN1 TGFBI AP1B1 PDE7A SBSN CMBL H1-0 OTUB1 PSPH EXOSC10 DMKN PGLS RIT1 PEX14 SPAST PSMA4 PCNA MRPL46 GAR1 TCF25 TPD52L1 CLASP2 NUDT5 ABHD12 EMC7 CILP2 ABHD17B CRKL NMRAL1 DERL1 MACROD1 MIB1 PYGL EIF3J UBE2S TRMT5 ARHGEF5 MTCL1 PTK2 GEMIN6 NIPSNAP3A KIF1B CCDC47 LSM2 MCM6 PPFIBP1 BOLA1 BRAT1 EFHD2 STEAP4 TRUB1 TOR1AIP2 TBC1D10B CUL2 DTYMK HELLS FAM91A1 MAP2K6 TDP2 HRAS MRPS17 ERCC6L PIN1 RANBP1 TAF6 ZC3H14 APTX CNOT11 ANAPC10 ANAPC1 SAR1B MBNL1 BRAP CRK CRIP1 AGPS LRRC8D SUMO1 YTHDC1 INCENP SH3PXD2B RAB6A RBM47 STX10 RIOX1 PSMA5 PSEN2 OARD1 THEM6 POP4 C1D MBD2 COX16 PAXBP1 SNRPB2 POLR1G POLR3F SDHB GOLPH3 DNAH17 SRP19 TAPBP PKP2 JMJD1C VAV2 RAB4A MANF GLO1 MLF2 DAB2 TAOK1 MOB1B TRIP4 BCL10 CASP7 GNL1 CAMSAP2 SNCA MVK MRPL58 TRIM29 FOCAD SLC29A1 ELF1 TNRC6B PDP1 SNX18 ATPAF1 CYP20A1 MRPS23 THUMPD1 AP3M1 NDUFA5 ACOT7 SLC25A15 CASP8 HMGB1 AMACR SCO1 PREPL UTRN FARS2 TACO1 TTC3 WDR4 SLC75A1 HDGFL2 UTP25 GPATCH8 GPNMB BPNT1 MYO9B UBTF NDUFA8 MGP GSTT1 TBC1D2 TBX18 FASTKD1 NUP62 POU2F1 CC2D1A ARHGAP21 RHOF INTS7 SIL1 TSFM RPA2 CIAPIN1 AKAP1 PDE3A GATC SEH1L BRD8 TLK2 IL18 AKR1B1 HMGB2 LRWD1 SLC35A3 MRPL21 PNO1 POLR3B NXN ABCA3 NDUFAF2 CUL4A ZC3HAV1L CHID1 C1QTNF6 MLH1 ECE1 USP28 ZNF496 EHBP1L1 MAP2K4 EP400 PAPOLA CLU DHRS4 PSMD8 PTPRR FAM3C FOLR1 TTC17 ACADS GEMIN2 LAMA5 STAT2 MPHOSPH9 LIG1 SDE2 CSRP1 CHD1L KDM2A YAF2 LAS1L CYB5R1 COX15 NUP50 VPS33A PPP1R18 SDCBP STXBP1 NRM PDLIM7 CC2D1B MAP7D3 NT5DC1 CETN2 PEX1 GTF2E2 IDH2 NAA10 VDAC3 GADD45GIP1 CTSA TRAPPC11 PSMA1 PPP3R1 PIN4 FNDC3B MECP2 RBMY1F OGT SRBD1 TTC36 SYAP1 NUP37 SLC30A7 IL1RAP MAST1 CBX5 SLC4A7 HKDC1 IDH3G VPS50 BCAR3 AIMP2 TRIM27 PYCR3 MRPS35 DNAH6 TRIM56 SGPL1 ID3 ERI1 UBE4B UNC45A PPIL3 RSBN1 COX14 HCCS F2 PPP1R7 C19orf12 BLM EPHA2 LACTB2 QPRT DNAJC10 MCCC1 SLC30A5 RYR1 ATL3 NIPAL1 PHKB UBE4A RNF20 DOLPP1 PSMG2 ENY2 CDC42EP4 CAPNS1 ZFHX3 RIC8A ATG7 DUS2 TRANK1 LRTM3 POLR1B ELMO2 MRPL10 PTPN1 GSTK1 RAP1GDS1 EXOC4 UQCRH PGAM5 COQ7 NDUFS4 CNOT3 PCYT1A UBR1 PDHB DECR1 MAN2B1 MT-ATP8 AP2A2 MMAB SLC30A1 ELOB MRPL12 SLC1A3 NUP54 PSMB7 CCNT1 DDX31 TMBIM1 LONRF1 SLC25A20 NIPSNAP2 TTF1 SEL1L POLR2F ANP32A NKX3-1 YWHAH NUDT19 SLFN5 PCMT1 CWC27 RRAGC ARAP1 XRN1 ETHE1 PPP4R1 RFX5 PSMG1 FAM114A2 PRXL2A REPIN1 TRUB2 TENT4B SH3GL2 SMIM12 PFDN5 MRPS18A SRP9 PACS1 ANXA8 MGA SLC6A9 ADAM17 APOBEC3C DCUN1D4 CSNK2B MTCL2 CAP2 ANO2 CNOT9 SCO2 ELOA BST2 GUF1 SPATS2L RAB11B ARCN1 VANGL1 NCKAP1 LSM1 GDPD3 COG4 WDR48 MAGT1 NEDD4L STAU2 GTPBP1 AKAP17A PARS2 TMEM41B UQCC1 HAGH PCNP HADH ZC3HC1 LETMD1 DDB2 ARRB1 DSCAM REXO2 CMSS1 STX8 GAK ROR2 MIMS1 GSK3B DNAJA2 OSTF1 URI1 CROCC PDIA5 ANO10 TIMM8B UBE2B TIMM9 WFS1 PHKG2 EIF2B1 RAB3A PDRG1 MORF4L2 CHD8 OMA1 UTP15 IFIT1 GSTZ1 AURKB SLC6A6 RPP25 PTGES2
